Paper: PMC6150342
Gene lists read by software from the paper's tables and supplementary files (Rummagene). Names were converted to human gene symbols, whatever the organism studied; row order is not kept.

Column: molecules-22-01827.nxml--Compound
Caption: of enzymes and the inhibition constant (Ki) of the best pose are presented in **Table 4**  Binding energies and Inhibition constants for the C1–8—Sortase A complexesBinding Energy (kcal/mol)C1C2C3C4C5C6C7C8
Genes (6): C2, C3, C4A, C5, C6, C7
